Paper: PMC7585639
Gene lists read by software from the paper's tables and supplementary files (Rummagene). Names were converted to human gene symbols, whatever the organism studied; row order is not kept.

Column: BT-28-491.nxml--Symbol
Caption: genes and the statistical significance (logrank P) in the KM plots are listed in **Table 3**  Values of hazard ratio (HR) and specificity (logrank P) of 12 genes in male and female liver cancer patients by the KM plot analysisHR (95% CI)BAP1BRUCE (BIRC6)CTNNB1*FOXA1GLIPR1*GSTO1GSTP1IL6*KISS1RPER1RHOA#SRPK1
Genes (8): BAP1, FOXA1, GSTO1, GSTP1, KISS1R, PER1, RHOA, SRPK1
